Paper: PMC7140787
Gene lists read by software from the paper's tables and supplementary files (Rummagene). Names were converted to human gene symbols, whatever the organism studied; row order is not kept.

Column: genes-11-00276.nxml--ENSEMBL_ID
Caption: with a high-impact VEP score (deletions) or within 2.5 kbp of a breakpoint (inversions) (**Table 1**)  Protein-encoding genes impacted by chimpanzee-specific deletions and inversionsENSG00000184730ENSG00000100342ENSG00000100336ENSG00000196296ENSG00000168488ENSG00000255501ENSG00000153113ENSG00000177455ENSG00000007129ENSG00000080910ENSG00000134365ENSG00000105205ENSG00000188603ENSG00000162368ENSG00000058453ENSG00000108242ENSG00000185982ENSG00000178852ENSG00000184110ENSG00000115604ENSG00000115602ENSG00000197272ENSG00000136696ENSG00000125571ENSG00000186925ENSG00000244362ENSG00000187922ENSG00000267206ENSG00000006659ENSG00000153208ENSG00000255524ENSG00000196993ENSG00000176046ENSG00000122136ENSG00000186723ENSG00000172519ENSG00000177212ENSG00000179695ENSG00000205329ENSG00000205328ENSG00000184954ENSG00000187857ENSG00000185821ENSG00000106536ENSG00000177548ENSG00000204628ENSG00000176476ENSG00000178188ENSG00000236396ENSG00000111700ENSG00000196502ENSG00000197165ENSG00000178952ENSG00000241127ENSG00000257046ENSG00000204003
Genes (49): APOL1, APOL4, ATP2A1, ATXN2L, CARD18, CAST, CD19, CEACAM21, CFHR2, CFHR4, CLN3, CMPK1, CROCC, CYP2C18, DEFB128, EFCAB13, EIF3C, IL18R1, IL33R, IL36B, IL37, KRTAP19-6, KRTAP19-7, LCN10, LCN6, LGALS14, MERTK, NPIPB8, NPIPB9, NUPR1, OBP2A, OR2T33, OR6C2, OR6C3, OR6C65, OR6C70, OR6C75, OR6C76, POU6F2, RABEP2, RACK1, SGF29, SH2B1, SLC35G4, SLCO1B3, SLCO1B3-SLCO1B7, SULT1A1, SULT1A2, YAE1
